Gene lists read by software from the paper's tables and supplementary files (Rummagene). Names were converted to human gene symbols, whatever the organism studied; row order is not kept.

Genes (169): A4GALT, ABO, ALG10, ALG11, ALG12, ALG2, ALG3, ALG6, ALG8, ALG9, B3GALNT2, B3GALT2, B3GALT4, B3GALT5, B3GALT6, B3GAT2, B3GAT3, B3GNT2, B3GNT3, B3GNT4, B3GNT5, B3GNT6, B3GNT7, B3GNT8, B4GALNT2, B4GALNT3, B4GALNT4, B4GALT2, B4GALT3, B4GALT4, B4GALT5, B4GALT6, B4GALT7, C1GALT1, C1GALT1C1, CHST1, CHST11, CHST12, CHST13, CHST2, CHST3, CHST4, CHST5, CHST6, CHST7, CHST9, CHSY1, COLGALT1, COLGALT2, DPM1, DPM2, DPM3, EXT2, EXTL2, EXTL3, FUT1, FUT2, FUT3, FUT4, FUT5, FUT6, FUT7, FUT8, FUT9, GAL3ST2, GAL3ST3, GAL3ST4, GALNT1, GALNT10, GALNT11, GALNT12, GALNT13, GALNT14, GALNT15, GALNT16, GALNT17, GALNT18, GALNT2, GALNT3, GALNT4, GALNT5, GALNT6, GALNT7, GALNT8, GALNT9, GALNTL5, GALNTL6, GBGT1, GCNT3, GCNT4, GGTA1, GXYLT1, GXYLT2, GYG1, GYG2, GYS1, GYS2, HAS1, HAS2, HAS3, HS3ST2, HS3ST3A1, HS3ST3B1, HS3ST4, HS3ST5, HS3ST6, HS6ST2, HS6ST3, MGAT2, MGAT3, MGAT4A, MGAT4B, MGAT5, MGAT5B, MPDU1, NDST2, NDST3, NDST4, PIGA, PIGB, PIGM, PIGV, PIGZ, PLOD3, POFUT1, POFUT2, POFUT3, POFUT4, POGLUT1, POMT2, SLC35A2, SLC35C1, ST3GAL2, ST3GAL3, ST3GAL4, ST3GAL5, ST3GAL6, ST6GAL2, ST6GALNAC2, ST6GALNAC3, ST6GALNAC4, ST6GALNAC5, ST6GALNAC6, ST8SIA2, ST8SIA3, ST8SIA4, ST8SIA5, ST8SIA6, STT3A, STT3B, UGT1A1, UGT1A10, UGT1A3, UGT1A4, UGT1A5, UGT1A6, UGT1A7, UGT1A8, UGT1A9, UGT2A1, UGT2A3, UGT2B10, UGT2B11, UGT2B15, UGT2B17, UGT2B28, UGT2B4, UGT2B7, XYLT1
Column: pone.0056581.s002.xls-Table_S2-Table_S2_Xenopus_glycogenes
Caption: in at least 1 sample were analyzed. “Xenopus glycogenes” gene sets are listed in **Table S2**  Xenopus glycogenes. (XLS)  Click here for additional data file

Paper: PMC3572943
